Paper: PMC12221042
Gene lists read by software from the paper's tables and supplementary files (Rummagene). Names were converted to human gene symbols, whatever the organism studied; row order is not kept.

Column: pone.0326664.s001.xlsx-HZ-Target
Genes (617): ABCB1, ABCC9, ABL1, ABO, ACACA, ACACB, ACADM, ACE, ACER2, ACHE, ACP1, ACP3, ADA, ADAM17, ADAM33, ADAMTS4, ADCY1, ADH1A, ADH1B, ADH1C, ADH5, ADH7, ADK, ADORA1, ADORA2A, ADORA3, ADRA1A, ADRA1B, ADRA1D, ADRA2A, ADRA2B, ADRA2C, AHCY, AHR, AKR1B1, AKR1B10, AKR1C1, AKR1C2, AKR1C3, AKT1, AKT2, ALB, ALDH2, ALOX15, ALOX5, ALOX5AP, ALPI, ALPL, AMD1, AMY1A, AMY1B, AMY1C, AMY2A, ANG, ANXA5, AOC2, APEX1, APOA2, APP, AR, ARG1, ASAH1, ASIC3, ATG4B, AURKA, AURKB, BACE1, BCAT2, BCHE, BCL2, BCL2A1, BCL2L1, BDKRB1, BHMT, BIRC7, BLVRB, BMP2, BPI, BRD2, BRD4, BST1, BTK, CA1, CA12, CA13, CA14, CA2, CA3, CA4, CA5A, CA5B, CA6, CA7, CA9, CAD, CASP1, CASP3, CASP7, CBFB, CBR1, CBS, CCNA2, CCNT1, CCR2, CCR3, CD1A, CD209, CD81, CDA, CDC25A, CDC25B, CDC25C, CDC7, CDK1, CDK2, CDK5R1, CDK6, CDK7, CDK9, CERT1, CES1, CES2, CFB, CFD, CHEK1, CHIT1, CHRM1, CHRM2, CHRM3, CHRM4, CHRM5, CHRNA3, CHRNA4, CHUK, CLK4, CMA1, CNR1, CNR2, CPA1, CPB1, CPT1A, CRABP2, CRHR1, CSK, CSNK2A1, CTNNA1, CTRC, CTSB, CTSC, CTSF, CTSG, CTSK, CTSL, CTSS, CTSV, CXCR3, CYP11B1, CYP11B2, CYP17A1, CYP19A1, CYP1A2, CYP21A2, CYP26A1, CYP2A6, CYP2C19, CYP2C8, CYP2C9, CYP2D6, CYP51A1, DAGLA, DAO, DAPK1, DCK, DCPS, DHFR, DHODH, DNM1, DNTT, DPEP1, DPP4, DRD2, DRD3, DRD4, DTYMK, DUSP6, DUT, DYRK1A, EDNRA, EGFR, EGLN3, EIF4E, ELANE, ENPP2, EPHB4, EPHX1, EPHX2, ERBB2, ERBB4, ERCC5, ERI1, ESR1, ESR2, ESRRA, ESRRG, F10, F11, F13A1, F2, F2RL3, F7, FAAH, FABP1, FABP2, FABP3, FABP4, FABP5, FABP6, FABP7, FASN, FBP1, FDPS, FECH, FEN1, FFAR1, FFAR4, FGFR1, FGFR2, FGG, FKBP1A, FKBP1B, FKBP3, FLT1, FLT3, FNTA, FOLH1, FUCA1, FUT7, G6PD, GABRA2, GABRB3, GABRG2, GART, GBA1, GBA2, GC, GCGR, GCK, GGPS1, GHSR, GLB1, GLO1, GM2A, GNAI1, GNAI3, GNAO1, GPI, GPR119, GPR174, GPR34, GRB2, GRK2, GRM2, GSK3A, GSK3B, GSR, GSTA1, GSTA3, GSTM1, GSTM2, GSTP1, GSTT2B, HAO1, HCAR2, HCK, HDAC1, HDAC3, HDAC8, HEXB, HMGCR, HMOX1, HNF4G, HNMT, HPD, HPN, HRH2, HRH3, HRH4, HSD11B1, HSD11B2, HSD17B1, HSD17B2, HSD17B3, HSD17B7, HSP90AA1, HSP90AB1, HSPA8, HTR2A, HTR2B, HTR2C, HTR6, IARS1, IDH1, IDO1, IGF1, IGF1R, IKBKB, IKBKE, IL1B, IL2, IL6ST, ILK, IMPDH2, INSR, ITGAL, ITK, IVD, JAK1, JAK2, JAK3, KAT2B, KCNH2, KCNJ11, KCNK2, KDM1A, KDM2A, KDM4A, KDM4C, KDM4D, KDM4E, KDM5A, KDM5C, KDR, KIF11, KIT, KMO, KYAT1, LAP3, LCK, LCN2, LGALS3, LIMK1, LIPE, LPAR1, LPAR2, LPAR3, LPAR4, LPAR5, LPAR6, LPO, LRRK2, LTA4H, LTB4R, LYPLA1, LYPLA2, LYZ, MAOA, MAOB, MAP2, MAP2K1, MAP2K3, MAPK1, MAPK10, MAPK14, MAPK3, MAPK8, MAPK9, MAPKAPK2, MAPT, MCHR1, MCL1, MDM2, MEN1, MET, MGLL, MIF, MME, MMP12, MMP13, MMP2, MMP3, MMP8, MMP9, MPEG1, MPO, MT-ND1, MTAP, MTHFD1, MTNR1A, MTNR1B, MTOR, NAAA, NDUFAB1, NDUFV1, NISCH, NLRP1, NLRP3, NMNAT1, NOD1, NOS1, NOS2, NOS3, NPY5R, NQO1, NQO2, NR1H2, NR1H3, NR1H4, NR1I2, NR1I3, NR3C1, NR3C2, NT5M, OAT, OPRK1, OPRM1, OTC, OXER1, OXTR, P2RX7, P2RY10, P4HTM, PABPC1, PADI4, PAFAH1B2, PAH, PAM, PARP1, PBRM1, PCK1, PCTP, PDCD4, PDE10A, PDE3B, PDE4A, PDE4B, PDE4C, PDE4D, PDE5A, PDK1, PDK2, PDPK1, PFKFB3, PGA5, PGF, PGGT1B, PGR, PHF8, PIK3CA, PIK3CG, PIK3R1, PIM1, PIM2, PIM3, PKM, PLA2G10, PLA2G1B, PLA2G2A, PLA2G2C, PLA2G4A, PLA2G4B, PLA2G4C, PLA2G5, PLA2G7, PLAT, PLAU, PLB1, PLCG1, PLCG2, PNMT, POLA1, POLB, POLH, POLK, POLL, POLM, PORCN, PPARA, PPARD, PPARG, PPIA, PPM1A, PPM1B, PPP1CA, PPP1CC, PPP5C, PREP, PRKACA, PRKCA, PRKCD, PRKCE, PRKCG, PRKCH, PRKCQ, PROCR, PRSS1, PSAP, PSEN2, PTAFR, PTGER1, PTGER2, PTGER4, PTGES, PTGFR, PTGIR, PTGS1, PTGS2, PTK2, PTK2B, PTPN1, PTPN11, PTPN13, PTPN2, PTPN6, PTPRC, PTPRF, PYGL, QPCT, RAB9A, RAC1, RAF1, RAP2A, RARA, RARB, RARG, RBP4, REN, RFK, RGS4, RND3, RNPEP, ROCK2, RORA, RORC, RPS6KA5, RXRA, RXRB, S100A9, S1PR2, S1PR3, S1PR4, SCD, SDS, SEC14L2, SELP, SERPINA1, SERPINA6, SETD7, SHBG, SHMT1, SIGMAR1, SIRT2, SLC22A1, SLC22A3, SLC22A6, SLC22A8, SLC25A20, SLC2A1, SLC6A3, SLC6A4, SLCO2A1, SMARCA2, SMO, SMPD2, SNCA, SOAT1, SOAT2, SOD2, SORD, SPHK1, SPHK2, SRC, SREBF2, STAT3, STS, SULT1E1, SULT2A1, SULT2B1, SYK, TBXAS1, TEK, TERT, TGFB2, TGFBR1, TGM3, THRA, THRB, TK1, TLR2, TMIGD3, TNNC1, TOP1, TOP2A, TPH1, TPI1, TPSB2, TRAPPC3, TRDMT1, TRPA1, TRPM8, TRPV1, TRPV3, TRPV4, TTK, TTPA, TTR, TYK2, TYMS, UAP1, UCK2, UGT2B7, VDR, VEGFA, WARS1, WAS, XIAP, YARS1, ZAP70

Column: pone.0326664.s001.xlsx-汇总去重680-CDC25A
Genes (615): ABCB1, ABCC9, ABL1, ABO, ACACA, ACACB, ACADM, ACE, ACER2, ACHE, ACP1, ACP3, ADA, ADAM17, ADAM33, ADAMTS4, ADCY1, ADH1A, ADH1B, ADH1C, ADH5, ADH7, ADK, ADORA1, ADORA2A, ADORA3, ADRA1A, ADRA1B, ADRA1D, ADRA2A, ADRA2B, ADRA2C, AHCY, AHR, AKR1B1, AKR1B10, AKR1C1, AKR1C2, AKR1C3, AKT1, AKT2, ALB, ALDH2, ALOX15, ALOX5, ALOX5AP, ALPI, ALPL, AMD1, AMY1A, AMY1B, AMY1C, AMY2A, ANG, ANXA5, AOC2, APEX1, APOA2, APP, AR, ARG1, ASAH1, ASIC3, ATG4B, AURKA, AURKB, BACE1, BCAT2, BCHE, BCL2, BCL2A1, BCL2L1, BDKRB1, BHMT, BIRC7, BLVRB, BMP2, BPI, BRD2, BRD4, BST1, BTK, CA1, CA12, CA13, CA14, CA2, CA3, CA4, CA5A, CA5B, CA6, CA7, CA9, CAD, CASP1, CASP3, CASP7, CBFB, CBR1, CBS, CCNA2, CCNT1, CCR2, CCR3, CD1A, CD209, CD81, CDA, CDC25B, CDC25C, CDC7, CDK1, CDK2, CDK5R1, CDK6, CDK7, CDK9, CERT1, CES1, CES2, CFB, CFD, CHEK1, CHIT1, CHRM1, CHRM2, CHRM3, CHRM4, CHRM5, CHRNA3, CHRNA4, CHUK, CLK4, CMA1, CNR1, CNR2, CPA1, CPB1, CPT1A, CRABP2, CRHR1, CSK, CSNK2A1, CTNNA1, CTRC, CTSB, CTSC, CTSF, CTSG, CTSK, CTSL, CTSS, CTSV, CXCR3, CYP11B1, CYP11B2, CYP17A1, CYP19A1, CYP1A2, CYP21A2, CYP26A1, CYP2A6, CYP2C19, CYP2C8, CYP2C9, CYP2D6, CYP51A1, DAGLA, DAO, DAPK1, DCK, DCPS, DHFR, DHODH, DNM1, DNTT, DPEP1, DPP4, DRD2, DRD3, DRD4, DTYMK, DUSP6, DUT, DYRK1A, EDNRA, EGFR, EGLN3, EIF4E, ELANE, ENPP2, EPHB4, EPHX1, EPHX2, ERBB2, ERBB4, ERCC5, ERI1, ESR1, ESR2, ESRRA, ESRRG, F10, F11, F13A1, F2, F2RL3, F7, FAAH, FABP1, FABP2, FABP3, FABP4, FABP5, FABP6, FABP7, FASN, FBP1, FDPS, FECH, FEN1, FFAR1, FFAR4, FGFR1, FGFR2, FGG, FKBP1A, FKBP1B, FKBP3, FLT1, FLT3, FNTA, FOLH1, FUCA1, FUT7, G6PD, GABRA2, GABRB3, GABRG2, GART, GBA1, GBA2, GC, GCGR, GCK, GGPS1, GHSR, GLB1, GLO1, GM2A, GNAI1, GNAI3, GNAO1, GPI, GPR119, GPR174, GPR34, GRB2, GRK2, GRM2, GSK3A, GSK3B, GSR, GSTA1, GSTA3, GSTM1, GSTM2, GSTP1, GSTT2B, HAO1, HCAR2, HCK, HDAC1, HDAC3, HDAC8, HEXB, HMGCR, HMOX1, HNF4G, HNMT, HPD, HPN, HRH2, HRH3, HRH4, HSD11B1, HSD11B2, HSD17B1, HSD17B2, HSD17B3, HSD17B7, HSP90AA1, HSP90AB1, HSPA8, HTR2A, HTR2B, HTR2C, HTR6, IARS1, IDH1, IDO1, IGF1, IGF1R, IKBKB, IKBKE, IL1B, IL2, IL6ST, ILK, IMPDH2, INSR, ITGAL, ITK, IVD, JAK1, JAK2, JAK3, KAT2B, KCNH2, KCNJ11, KCNK2, KDM1A, KDM2A, KDM4A, KDM4C, KDM4D, KDM4E, KDM5A, KDM5C, KDR, KIF11, KIT, KMO, KYAT1, LAP3, LCK, LCN2, LGALS3, LIMK1, LIPE, LPAR1, LPAR2, LPAR3, LPAR4, LPAR5, LPAR6, LPO, LRRK2, LTA4H, LTB4R, LYPLA1, LYPLA2, LYZ, MAOA, MAOB, MAP2, MAP2K1, MAP2K3, MAPK1, MAPK10, MAPK14, MAPK3, MAPK8, MAPK9, MAPKAPK2, MAPT, MCHR1, MCL1, MDM2, MEN1, MET, MGLL, MIF, MME, MMP12, MMP13, MMP2, MMP3, MMP8, MMP9, MPEG1, MPO, MT-ND1, MTAP, MTHFD1, MTNR1A, MTNR1B, MTOR, NAAA, NDUFAB1, NDUFV1, NISCH, NLRP1, NLRP3, NMNAT1, NOD1, NOS1, NOS2, NOS3, NPY5R, NQO1, NQO2, NR1H2, NR1H3, NR1H4, NR1I2, NR1I3, NR3C1, NR3C2, NT5M, OAT, OPRK1, OPRM1, OTC, OXER1, OXTR, P2RX7, P2RY10, P4HTM, PABPC1, PADI4, PAFAH1B2, PAH, PAM, PARP1, PBRM1, PCK1, PCTP, PDCD4, PDE10A, PDE3B, PDE4A, PDE4B, PDE4C, PDE4D, PDE5A, PDK1, PDK2, PDPK1, PFKFB3, PGA5, PGF, PGGT1B, PGR, PHF8, PIK3CA, PIK3CG, PIK3R1, PIM1, PIM2, PIM3, PKM, PLA2G10, PLA2G1B, PLA2G2A, PLA2G2C, PLA2G4A, PLA2G4B, PLA2G4C, PLA2G5, PLA2G7, PLAT, PLAU, PLB1, PLCG1, PLCG2, PNMT, POLA1, POLB, POLH, POLK, POLL, POLM, PORCN, PPARA, PPARD, PPARG, PPIA, PPM1A, PPM1B, PPP1CA, PPP1CC, PPP5C, PREP, PRKACA, PRKCA, PRKCD, PRKCE, PRKCG, PRKCH, PRKCQ, PROCR, PRSS1, PSAP, PSEN2, PTAFR, PTGER1, PTGER4, PTGES, PTGFR, PTGIR, PTGS1, PTGS2, PTK2, PTK2B, PTPN1, PTPN11, PTPN13, PTPN2, PTPN6, PTPRC, PTPRF, PYGL, QPCT, RAB9A, RAC1, RAF1, RAP2A, RARA, RARB, RARG, RBP4, REN, RFK, RGS4, RND3, RNPEP, ROCK2, RORA, RORC, RPS6KA5, RXRA, RXRB, S100A9, S1PR2, S1PR3, S1PR4, SCD, SDS, SEC14L2, SELP, SERPINA1, SERPINA6, SETD7, SHBG, SHMT1, SIGMAR1, SIRT2, SLC22A1, SLC22A3, SLC22A6, SLC22A8, SLC25A20, SLC2A1, SLC6A3, SLC6A4, SLCO2A1, SMARCA2, SMO, SMPD2, SNCA, SOAT1, SOAT2, SOD2, SORD, SPHK1, SPHK2, SRC, SREBF2, STAT3, STS, SULT1E1, SULT2A1, SULT2B1, SYK, TBXAS1, TEK, TERT, TGFB2, TGFBR1, TGM3, THRA, THRB, TK1, TLR2, TMIGD3, TNNC1, TOP1, TOP2A, TPH1, TPI1, TPSB2, TRAPPC3, TRDMT1, TRPA1, TRPM8, TRPV1, TRPV3, TRPV4, TTK, TTPA, TTR, TYK2, TYMS, UAP1, UCK2, UGT2B7, VDR, VEGFA, WARS1, WAS, XIAP, YARS1, ZAP70
